Paper: PMC5989868
Source: Rummagene, which extracts columns of genes from supplementary tables. Genes are given as human symbols even where the study used another organism, and not in the table's order.

Column: CAS-109-1939-s002.xlsx-RCC-mutation-Unnamed_1
Caption: 40 non‐responders and 70 responders (Fisher's exact test, P < .05) (Figure 4A, Table **S1**)  Click here for additional data file
Genes (121): ABCA10, ABCB4, ABTB3, ACVR2A, ADAM11, ADAM7, ADAMTS13, APBA1, ARHGEF11, ASPM, ATAD5, ATN1, ATP2B4, BTAF1, C19orf44, CACNA1D, CACNA1F, CDH22, CDH4, CELSR3, CKAP2, CMYA5, CNTN5, CNTNAP2, COL16A1, COL2A1, CTNND1, CYLC1, DDX60L, DMXL2, DNAH11, DNAH14, DOCK11, DOCK2, DYNC1H1, EGFLAM, EXD3, FAT1, FBXW7, FER1L5, FMNL3, GPR158, HCN4, HERC1, HLA-B, IARS2, INSRR, IQSEC2, ITPR2, KCNH1, KIAA1549L, KIF4B, KLHL34, LRIG3, LRP4, LRRCC1, MGAT5, MYH7B, MYO3A, MYOCD, NCOR1, NID2, NPAT, OR5M9, OTC, PAX3, PDGFRA, PGR, PHKA2, PIK3CD, PKDREJ, PKHD1L1, PLA2R1, PLCZ1, PLXNA2, PLXNA4, PPP4R4, PRDM16, PRR14, PTEN, PTPN14, RAB11FIP1, RB1CC1, RIMBP2, RIMS2, RP1L1, SACS, SAFB, SAMHD1, SASS6, SATB2, SCN3A, SDK2, SETDB1, SETX, SHB, SIGLEC6, SPTBN1, STAG1, SVIL, TLR8, TMF1, TMPO, TNIK, TNS1, TNXB, TPR, TRIM5, TSC22D4, TUT4, TYRO3, UBR5, UNC13A, USP34, VPS37B, XKR6, ZBTB41, ZNF384, ZNF471, ZNF804A, ZNF814

Column: CAS-109-1939-s002.xlsx-LCC-mutation-Unnamed_1
Caption: 40 non‐responders and 70 responders (Fisher's exact test, P < .05) (Figure 4A, Table **S1**)  Click here for additional data file
Genes (60): ABCA13, ABCC9, ACAN, AKAP12, ALPK3, AREG, BSN, CACNA1D, CASR, CCDC141, CCDC9, CDC42EP1, CNTN5, CSMD1, CTNNA2, CTNNB1, DCHS2, FER1L6, FLG, GLUD2, GPRIN2, GSE1, HFM1, HGFAC, HIVEP3, ITGA8, KCNJ12, KCNN3, KDM6B, KLHL5, KMT2C, LCT, LRP2, MYOM1, N4BP2L2, NCOA6, NEB, NPAP1, OBSCN, PCDHA1, PCDHA6, PCDHB8, PHLDB2, PLXNA3, PRKCSH, PZP, REST, REV3L, RTL3, SCN9A, SF3B1, SMC1B, SULF1, TEAD2, TRPM3, UBXN11, ZCWPW1, ZFYVE28, ZNF598, ZNF787
